Paper: PMC12516196
Gene lists read by software from the paper's tables and supplementary files (Rummagene). Names were converted to human gene symbols, whatever the organism studied; row order is not kept.

Column: Table1.xlsx-TableS6-target
Genes (41): ADAMTS2, ANGPTL2, BACE1, BAMBI, BASP1, CCDC71L, CD9, CDKN1C, COPZ2, CRLF1, CXCL6, EML1, ENAH, FAM20C, FBLN2, HTRA1, IER5L, IGFBP4, IGFBP6, LBP, LTBP1, MASP1, MEST, METRNL, OTULINL, PRKAR2B, PTGES, RBP1, S100A10, S100A4, S100A6, SAMD11, SERPINE2, SLC6A6, SMAD9, STMN2, TMEM37, TNC, TSPAN2, TWIST1, TWIST2
